Paper: PMC4412753
Source: Rummagene, which extracts columns of genes from supplementary tables. Genes are given as human symbols even where the study used another organism, and not in the table's order.

Column: v1.xml-Table_1-Gene
Genes (5): RCAN3, FOXP2, GCFC2, MRPL19, KIAA0319L

Column: v1.xml-Table_2-Gene
Genes (10): GCFC2, KIAA0319L, MRPL19, ACOT13, GPLD1, ATP2C2, RIPOR2, DRD2, CMIP, ANKK1
